Gene lists read by software from the paper's tables and supplementary files (Rummagene). Names were converted to human gene symbols, whatever the organism studied; row order is not kept.

Genes (20): AKT1 ARRB2 CASK CBL CDH1 CDK1 HCK IGF1R INSR ITGB2 LRP1 MDM2 NCF1 PIK3R1 PRKCE SMAD3 SMAD4 SOS1 SRC VAV1
Column: BMRI2020-6140728.nxml--TF-pivot
Caption: genes in each of the blue and turquoise modules were selected, as shown in **Table 5**  The 10 hub genes in the blue and turquoise modulesSRCSMAD3SMAD4AKT1LRP1IGF1RCDH1CASKNCF1ARRB2PIK3R1CDK1CBLINSRVAV1MDM2HCKSOS1PRKCEITGB2

Paper: PMC7003281
